Paper: PMC9495259
Source: Rummagene, which extracts columns of genes from supplementary tables. Genes are given as human symbols even where the study used another organism, and not in the table's order.

Column: Table_1.docx-0-Table_S1_list_of_primer_sequences_used_in_this_study
Caption: Green and CFX96™ Real-Time PCR Detection Systems (Bio-Rad, CA, USA) using the primers in **Table S1**  list of primer sequences used in this study  Click here for additional data file
Genes (5): CCL2, CCL5, COL1A1, GAPDH, HAVCR1

Column: Table_3.docx-0-Table_S3_list_of_non-synonymous_SNPs_related_to_rFSGS
Caption: 32 nonsynonymous SNP variants mapped to exons across 29 unique genes were selected ( **Table S3**)  list of non-synonymous SNPs related to rFSGS  Click here for additional data file
Genes (27): ADAM28, ARHGAP30, C7orf57, EXOC3L4, FAM124B, FCGBP, GGCX, HSD3B1, ISM2, LURAP1L, MAN2B2, MDH2, METTL22, NBPF1, NOS2, PTCH1, RNF181, SLC35D4, SLC9A3, SYDE2, UMODL1, WDR87, WHAMM, ZFHX3, ZNF607, ZNF83, ZNF875
